Paper: PMC5041160
Gene lists read by software from the paper's tables and supplementary files (Rummagene). Names were converted to human gene symbols, whatever the organism studied; row order is not kept.

Column: bsr036e383.nxml--Unnamed_0
Caption: in the PCR reaction. Primers for EP1, EP2, EP3 and EP4 are described in **Table 1**  Primers used for PCREPIEP2EP3EP4COX2MpgeslLNCTGFP27Cyclin DlGAPDH
Genes (7): TFPI, PTGER3, GAPDH, MT-CO2, PTGER4, IFI27, CCN2
